Gene lists read by software from the paper's tables and supplementary files (Rummagene). Names were converted to human gene symbols, whatever the organism studied; row order is not kept.

Genes (836): TAGLN2, CTSW, HLA-DQA1, MAP3K8, EIF4EBP2, RPS9, CCR1, PPP1R10, TMSB4X, DNMT3A, TMEM87B, HACD1, CAPN2, ATF7IP, FAM13A, GBP2, FASLG, DZIP3, NPDC1, SNRNP200, LAG3, CTC1, LST1, KAT6B, PTPN7, DUSP2, PRPF8, HCST, GNPTAB, PREX1, CCR7, IL2RB, PTGER4, H2AC6, TRABD2A, RGS18, CNTRL, FCRL3, YBX1, DOCK8, MT-ND6, ITGAL, ARID5B, CCR5, MT-ND1, PLP2, ASXL2, STK17A, LGALS1, CTSC, PYHIN1, NKG7, PRKAR2B, CD9, JAKMIP2, MXRA8, PCM1, PTGDR, MPHOSPH9, DUSP16, MPP1, LCP1, TRIB1, CARS1, RSL1D1, TNFAIP3, ITGA2B, PPBP, BCL2, ABCD2, BRWD3, TRADD, KMT2A, NCR3, IL27RA, DUSP1, BAZ2A, DBN1, HLA-DRB5, IFITM1, BHLHE40, THEMIS, CD7, AK5, PRDM2, CCNG1, CRIP2, IL32, FLNA, TRIM22, BDP1, PTGER2, SATB1, GATA3, MAML2, VIRMA, NFATC3, NELL2, SELL, DDIT4, SLAMF7, AGO3, SERINC5, SUPT6H, FCMR, AHNAK, FBXL20, NONO, CXCR3, SEC31A, PIK3C3, TTC16, GSTP1, ANXA1, GLUL, SESN3, AKAP13, TSC22D1, ARPC5L, CD8B, DOCK10, ATM, CD5, FCRL6, RNF214, HECTD4, RRN3, TYROBP, ICOS, IKZF3, TNFSF10, CNN2, KLRC3, CBLB, TBC1D31, TMEM40, TIMP1, SHMT2, CXCR6, COTL1, IL18RAP, ADTRP, ITGB1, KLRD1, MIA3, RORA, LDHA, ZNF451, EIF3A, GMIP, ALOX5AP, TTC39C, POLK, PTPN22, MAP3K7CL, JUN, S1PR5, NFATC2, RPLP0, SLC12A6, OXNAD1, FRYL, MYBL1, RNF19A, LRRN3, BCL9L, TGOLN2, IL6R, TRIM56, TSHZ2, SH2D2A, CX3CR1, TRRAP, GP9, HNRNPLL, RASA3, CAMK4, SETD5, BTG2, DIP2A, RPL10, ZFP36L1, TGFBR3, PRKDC, HSPA1A, ITGA6, TRIM58, ZFP36, TMX4, RCAN3, CHD1, NSG1, HSPH1, CISH, HSPA5, MAF, TTC38, MMD, CORO1B, CD2, ZFP36L2, IL10RA, MYC, SETD2, ZBTB38, HIPK3, HPGD, ZZEF1, RPL39, DUSP4, SH3BGRL2, PF4, PHTF2, IL2RA, JARID2, HLA-DPA1, HLA-DRB1, EEPD1, ITK, CTLA4, CAST, SNRK, NABP1, PHF21A, SENP7, KIF21A, HSP90B1, CD28, EOMES, SMC4, TXN, SIT1, ZC3H18, AOAH, NIPAL3, DPP4, TCP11L2, TASOR, UBR2, ARAP2, STK10, PTPRE, HIVEP2, PF4V1, NCR1, CD248, KIR3DL2, SYNGR1, GOLGA4, FHIP2A, LYST, LY6E, ZBTB16, GPR65, KIR2DL3, TNFRSF18, CLEC11A, TUBB4B, TCF12, IQGAP2, RPL9, STAT1, TOPBP1, ELOVL5, KLRG1, AIF1, MT-ATP6, PPP2R5C, GLIPR1, CMTM6, ASCL2, SMC6, ZNF331, MT-ATP8, H1-4, CRTAM, ACIN1, EEF2, ATP2B1, ADAM10, GLG1, CCL4L2, ANXA2, FCGR3A, GZMA, TSC22D3, TESPA1, CRIP1, H3C10, ATP2B4, ADRB2, USP15, CD27, JMJD1C, EPS15, DYNC1H1, TCF7, DENND2D, MARCKSL1, LDLRAP1, MED23, GZMB, HOOK3, CASP1, CDK12, SAMD3, CLU, LRRFIP1, RCOR3, IFITM2, NIPBL, CD99, RGCC, KMT2C, PKIA, RPS8, HMGB2, SDCCAG8, RPAP2, RORC, AKAP9, SIN3B, CD200R1, TNFSF13B, CCR4, TNFSF14, MYO1F, UTP20, STMN1, ABI3, HLA-DQB1, AFF4, MIDEAS, TRIP12, FUT8, BPTF, POU2F2, CEP78, CD300A, TP53BP1, MINK1, NR1D1, PROK2, PDCD1, PPP1R18, BCLAF1, USP10, CHST12, ZNF292, RPS6, CHST7, TIAM1, TIGIT, RPL4, XCL2, CD226, KLRC2, RANBP2, NT5E, ZC3HAV1, MCM3AP, KLRB1, DOCK2, RPL34, CDKN1A, TAOK1, SYNE2, SH2D1A, CD58, LIMS1, NCOR2, PRKCB, QTMAN, MATK, IL4R, EEF1B2, CDC42EP3, CD63, PMAIP1, SIRPG, CD160, GPR171, GAB3, CCR2, KDM5C, EFHD2, PLAC8, MX1, CAPG, CRYBG1, GPRIN3, BEX2, BAX, PDE3B, INPP5D, GPR183, CD55, TTN, CTSH, XBP1, NEK9, ANXA5, ZEB2, ACTN1, RABGAP1L, GNG11, SH3YL1, SF3B3, ZNF638, SFPQ, ADGRG5, CD79A, CFL1, CEP350, DYNLL1, PRR5L, CCND2, SYTL3, CASP4, ERN1, TP53INP1, CCDC141, ANKRD55, ANTKMT, LGALS3, CST7, RPL32, PASK, NOSIP, CD70, EPB41, RESF1, ID2, MCTP2, NDUFV2, BEX3, NOL9, PLEC, AP3M2, TPT1, OGDH, ISG15, ITGB2, PDLIM1, TPM4, FGR, NIN, RTKN2, SPTBN1, RNF216, LILRB1, TRPM7, BIRC6, ICA1, YLPM1, JAKMIP1, POLR2A, GZMK, TUBA1B, DDX3X, PHC3, NCF4, MYL9, MYH9, LDHB, RAB27A, C1orf162, CPNE2, SAMD9L, CLEC2B, FYN, F5, RAB29, PABPC1, KLRC1, NRGN, STAT2, EPSTI1, TAF1, CCR10, CALR, BATF, ACTB, PHPT1, PHIP, HLA-DMA, MARF1, MT-ND4L, TPST2, CHD8, SORL1, LMNA, PBXIP1, SETX, YPEL2, BTBD9, CD244, OGT, GALM, CXXC5, RAB37, CLIC3, MT-CO1, FANK1, PI16, RPL21, LCOR, SH3BP5, YWHAH, SPAG9, S100A10, APOBEC3G, SESN1, RNF213, GK5, PATL2, DIS3, CDK6, ZNF683, PDE4DIP, GZMH, MPRIP, EPHX2, LAT2, MS4A1, MIS18BP1, RPRD2, RPS5, TUBB1, TLN1, SPN, BACH2, MSN, ZKSCAN1, GZMM, EEF1A1, ITM2C, THBS1, FAS, ACTG1, FKBP11, WAPL, MAST4, SLC25A5, JUNB, NIBAN1, MDN1, OPTN, CHMP7, EZR, ELK3, SLC38A2, CDC25B, LEF1, DIAPH1, RB1CC1, LNPEP, RUNX3, TGFBR2, APMAP, ZYX, MYCBP2, VIM, RPS3A, NFKBIA, ME1, ABLIM1, TRIB2, PLEK, CD52, REL, TMEM123, F13A1, PAG1, EFCAB14, TRAF1, SMG7, IPO7, CYB561, CMTM5, NOG, PHKB, CAVIN2, KDM5D, IL23R, STAM, SRRM2, ABCF1, ARL4C, XCL1, PIK3R1, SYTL2, ADGRE5, H1-3, ANK3, FYB1, CLIP1, DCAF5, KLF10, NPAT, PRRC2B, FOXP1, CTSA, LAIR2, MYL6, CSGALNACT1, UBQLN2, SAT1, IKZF1, H2AZ1, LRPPRC, C12orf75, GADD45B, SRGN, CDHR3, DOK2, HLA-DRA, OASL, FGFBP2, HELZ, SIN3A, CD40LG, CASP8, KLF6, MGA, IKZF2, GNG2, KDM4C, CCL5, CCDC88B, SLC4A7, KLRF1, DOCK11, UTRN, SYNE1, PARP8, IQGAP1, PLEKHG3, ASCC3, PRDM1, SMG1, IL18R1, MBD4, USP8, IER2, HBB, YWHAQ, SLC2A3, PCED1B, SAMHD1, PIK3CD, FOSB, C1orf21, BIRC3, INPP4B, PARP14, COLQ, CD8A, RBM33, SP140, SLC40A1, IRF1, UCP2, CRTAP, ITGAM, SKAP2, MT-ND2, CYBA, R3HDM1, POM121C, ADAM8, CCL4, APOBEC3C, ARHGEF6, CHI3L2, TPR, NR4A2, PCNX4, S100A4, LTB, SLFN5, TMIGD2, MPIG6B, LPAR6, FCER1G, PTGS1, MAP3K1, PFN1, ACTN4, MT2A, MAL, COL6A2, LRBA, CXCR4, TBC1D4, SH3BGRL3, AHCTF1, TRERF1, TSPAN2, TRIP11, ABCB1, F2R, WNK1, TRAK2, RPS19, MAP4, MT-ND3, RPL13, SAMD9, TXK, CITED2, RPS6KA5, S100A6, SPARC, KIR3DL1, ADGRG1, NAA16, TSPYL2, SZT2, CEBPD, TBX21, ITPR1, CCR8, ACRBP, ASH1L, PTMS, PARG, SCYL2, CD74, MT-ND5, CD4, PHF3, ITSN2, LYAR, RPLP1, S100B, ITM2A, DEK, CHST11, IL6ST, CXCR5, DAPP1, XRRA1, RPSA, STARD3NL, PIK3IP1, OAS1, CHD3, IVNS1ABP, PRRC2A, ANKRD17, FOS, PARP4, TRAT1, YTHDF3, MYO1G, S100A11, ID3, ZNF699, PTTG1, SLC4A10, DDX6, HUWE1, TREML1, CA6, PECAM1, CCR6, PTCRA, STOM, MACF1, GPR25, HLA-DPB1, MYADM, DGKA, DNMT1, SPEN, CDK2AP2, CHD4, RAP1GAP2, TNFRSF1B, INTS6, EP300, TNFRSF4, JAK3, TOX, ADA2, IL7R, PIM2, CMC1, HOPX, XRN1, MCL1, ETS1, AQP3, GIMAP5, SPON2, SPTAN1, CLINT1, CD82, RPS12, NCOA3, PRF1, TMSB10, CLIC1, PLCG2, CAPRIN1, EP400, CDC42SE1, RPS13, GAPDH, RUFY1, DTHD1, GTF3C1, CKAP5, GBP5, FLNB, PIM1, DPH1, GNLY, FOXP3, ITCH, CD69, IFITM3, CD84, RPS18, NUCB2, ITGA4, PIK3AP1, ADAM19, PRSS23, AKNA, RPS2, VCL, PLEKHF1, BLTP1, USP28
Column: 41421_2021_280_MOESM4_ESM.xlsx-Marker_genes_for_each_cluster-Unnamed_1
Caption: to BBB penetration were highly expressed in cytotoxic T cells (Fig. 6a; Supplementary Table **S3**)  Supplementary Table S3. Marker genes for each cluster

Genes (12): TBL1XR1, C5, BBS9, C9, C6, C12orf57, PLAC8, C3, C2, C4A, C7, SUPT20H
Column: 41421_2021_280_MOESM5_ESM.xlsx-Table_S4-Supplementary_Table_S4_Differentially_expressed_genes_for_each_cluster_between_the_blood_of_Parkinson_s_patients_and_healthy_controls; 41421_2021_280_MOESM3_ESM.xlsx-gdT_cells-Supplementary_Table_S2_Statistics_on_some_features_of_gdT_cells_in_each_cluster; 41421_2021_280_MOESM3_ESM.xlsx-MAIT_cells-Supplementary_Table_S2_Statistics_on_some_features_of_MAIT_cells_in_each_cluster
Caption: (Fig. 6a). Some genes also showed significantly upregulated expression in PD patients (Supplementary Table **S4**)  Supplementary Table S4. Differentially expressed genes for each cluster between the blood of Parkinson’s patients and healthy controls

Genes (748): SVIP, RBBP6, PSMA1, RPS24, SELPLG, PLEK, CRIP1, PGK1, IL32, IFITM2, KLF3, RPL12, TRABD2A, CXCR3, MT-ATP6, RPL29, IRF1, CD74, CAMK4, IFITM3, SAMHD1, RPL39, RGS10, RPL32, NEDD8, PRKDC, OST4, PCBP1, S100A10, NOSIP, HNRNPA1, ZFC3H1, MT-CYB, PRMT2, COX8A, RPL18, TOB1, JUN, SSR3, HLA-B, TLE5, NME2, SAP18, FOSB, SPSB3, RPL15, HLA-DPB1, BIRC3, TNFRSF1B, EFHD2, EMP3, APOBEC3G, TAF7, AGTPBP1, MICOS10, RPL10A, NBEAL1, CCDC85B, EIF2S3, ATP8A1, CD53, H3-3A, RPS14, IFNGR1, RPL36AL, ATP6V1G1, AHNAK, HBB, GNG11, ITCH, KDM6A, RPS28, PPIA, COMMD6, NCR3, RPLP1, SNU13, ARHGDIA, CNN2, TAGAP, GZMH, AOAH, SLC1A7, TBX21, HCLS1, CHD3, SAMD3, SPG7, IL2RG, DHRS7, RGCC, ICAM2, PFDN5, DNAJB1, WASF2, ADGRG1, TCEA1, RPS8, RPL13A, OSTC, N4BP2, SNRPD3, UTY, CMC1, APBB1IP, RBM3, ATP6V0E1, SRGN, SSR2, PGAM1, SH2D2A, TMEM256, NDUFB8, SAT1, LDHB, FOXJ3, TTC19, CD55, FMNL1, TMC8, PCSK7, NAP1L1, RPS26, PNRC2, FAU, TMEM165, H2AZ1, COX6A1, HLA-DRB1, GPR183, JAK1, ARL6IP1, CST7, ICOS, SENP6, S1PR1, ARLN, SNRK, ZFP36, IER2, ZNF428, ABHD14B, GSK3B, IFITM1, EMC4, PTGER2, TSEN54, HLA-A, ITGAL, UBXN4, DUSP1, RCAN3, CAMK2G, FUS, NPM1, PF4, RPL14, GDI1, MTCH1, PSTPIP1, CD37, RCSD1, PRKX, MYL12B, MYL12A, NRGN, ZAP70, THEMIS2, LCP1, GNG2, ARAP2, PITPNC1, CCNH, SRP9, GZMK, TOMM5, SLC25A6, KLF2, SLA2, RPS23, TBCA, MATK, SFPQ, CSDE1, RPS29, SUMO2, UQCRB, LST1, TMED10, GPATCH8, B4GALT1, ATXN10, SRRM2, HSPA5, HERC2, SRSF4, ATP5PO, RASSF4, TPT1, CENPT, GALT, RPL35A, CX3CR1, PRSS23, RNASET2, GABARAP, NONO, PSIP1, VCP, RACK1, RPL17, CTSW, HLA-DQA2, PPP1CA, STT3B, CHURC1, HMGN4, CCNL1, RPL41, APMAP, GRAMD1A, BRWD1, RNF10, ARHGDIB, NKTR, MYO1G, TNFAIP3, UQCR10, B2M, ARPC1B, S100A11, SPOCK2, TGFBR2, NDUFA11, EIF3E, MYOM2, SRSF2, DIP2B, HNRNPC, IL7R, SMG1, SYNGR1, ITGA4, PSMB9, MT2A, PATL2, CD8B, CCL5, PPIB, PLP2, RPL8, NFKBIZ, NFKBIA, CLDND1, KIR3DL1, KTN1, CD300A, NGLY1, TMBIM6, ATP5ME, SUN2, GZMA, PPP3CC, INPP4B, COXFA4, RPS20, PSMC5, LIME1, EEF1A1, MBP, CD6, ANKRD11, PFN1, DAD1, HINT1, FXYD5, SLC25A5, DUSP2, DDOST, TUBA1A, RPL9, LITAF, SYTL3, SNRPN, TPI1, MT1E, HCST, RPS9, MAP3K8, MLLT6, FLNA, A2M, CCL4L2, CD27, C1orf56, KLRB1, EIF3L, LAIR2, CBLB, SF1, ARHGAP4, EVI2B, CDK5RAP3, RPL21, BCAP31, RPS3A, AAK1, BTG1, COX7C, TCF7, KIR3DL2, TMEM109, KLRG1, SNRNP70, SERINC5, H2AZ2, RPL36, RPL5, PARP12, TYROBP, ST13, CUTA, SH3BGRL3, GNLY, BAG6, DDT, HLA-E, S100A4, PLAAT4, FNBP4, DYNLT1, SIT1, SH3BP1, OAZ1, ZFP36L1, CDK13, TPM3, EMB, SBDS, ARF1, ATP5MG, KLRC2, KRTCAP2, ASCL2, EIF4B, MINK1, AKR1C3, EID1, RPL11, ARF6, LAPTM4A, VPS13A, RPL23, RPL6, UBLCP1, LAT, PASK, SSH2, ATP5F1A, NDUFB11, UBE3A, BAZ1A, SMCHD1, SERF2, AFF4, FLT3LG, RASA3, MT-CO2, RORA, CNBP, HECTD1, CMPK1, S1PR5, HIGD2A, RPS7, ZNF22, RPLP0, SERINC3, NCOR2, TMED2, LAPTM5, RPS4X, NBPF19, NACA, MT-ND4, PLEKHF1, RPL37, UBC, GMFG, YWHAZ, MT-ND4L, RPL19, CHMP4A, KLC1, NDUFV2, NUCLEOLIN, BTF3, RPL7, LPXN, CD47, RPS11, NDUFA13, CLEC2B, RNF149, CCR6, FGR, SKAP1, RPS19, PPBP, ILF3, MPG, RPL3, SCAF4, ZNF302, CD3G, SLC4A7, H1-10, CLIC1, TRAT1, RPS6, SPON2, TTC38, CADM1, IMP3, ANXA1, KLRF1, HLA-F, SUB1, RPL27A, TRABD, CD48, RPL24, RRP1B, FNBP1, RPS27, NKG7, RPL38, RTF1, MARK3, ACTR2, FPGS, CELF1, TPST2, SFI1, PGLS, ZNF331, CYBA, FCGR3A, RPL22, LTB, SRSF7, C1orf21, PIK3R5, BRK1, IL10RA, ITGB7, RPL26, CCNL2, SLC8B1, HK1, HLA-C, ANO6, GPR65, ARHGEF1, PHTF2, PA2G4, MCUB, HOPX, MT-CO1, ATP5MK, SARAF, PDIA3, LONP2, ID2, EEF2, COTL1, SYTL1, RPL23A, RALGAPA1, RGS18, IDS, ILF2, ITGB1, DDX3Y, UQCRH, GAPDH, TXNIP, NSD3, HP1BP3, FBXL20, PET100, RASGRP2, PRKCH, SNRPD2, SYNRG, PPDPF, SNRPB, RPS4Y1, CD69, C12orf57, HERPUD1, LENG8, RPL28, PAG1, ITGA6, RBM8A, NHERF1, RAC2, PRNP, RPLP2, CD247, TMED4, DUT, CHFR, ARL6IP5, EHMT2, HLA-DRB5, FOXN3, DOK2, TMEM14B, NDUFA3, RFTN1, SH3YL1, SMDT1, NIN, CLU, RPL34, NFATC2IP, MT-ATP8, SELENOF, KLRD1, RPS15, CAST, SRP14, PABPC1, VIM, DGKD, STAT3, HERPUD2, RAB2A, COX6B1, ITGAM, UBA52, NELL2, RPL30, SMAP1, MYCBP2, CLIC3, TSC22D3, WDR83OS, PSME1, CALR, MT-ND5, CDK17, LY6E, CAVIN2, ITM2A, VAMP2, ADRB2, TSHZ2, PRDM1, CFL1, ITGB2, PSMF1, ATG16L2, FBLN5, SYNE2, EML4, COX4I1, SELENOW, POLR2I, EIF3H, SKP1, GZMB, BSG, CD99, HLA-DPA1, NINJ1, HDAC7, PPP1R18, CCDC88C, BCL11B, ZFP36L2, NPC2, STAT4, DGKZ, PRDX6, LGALS1, H2AC6, HSPA8, EPB41, SOD1, ERP29, SRSF5, UTS2, FGFBP2, RSL1D1, RASA2, RNF145, CCL4, MRPS6, CD3E, TOMM7, BHLHE40, RPS15A, C1orf162, CCNI, SPCS1, FOXP1, IL6ST, MED15, TUBA4A, PAXX, DAZAP2, PBX4, EEIG1, RHOA, RABAC1, STOM, TUBB, LRRFIP1, TMEM131L, UQCR11, HLA-DRA, KLHDC2, TGFBR3, DCXR, CDK2AP2, POLR3GL, MT-CO3, EEF1B2, RPS13, FOS, RPS25, TNIK, TTC17, RSL24D1, NSD1, RPL31, MT-ND6, THEM4, RPL7A, RPSA, RNF125, GRB2, H4C3, VPS51, SELL, RPS17, CD5, EIF3K, RPS21, ARPC3, MZT2B, SSR4, PRF1, COX6C, PCBP2, CD40LG, HSP90AB1, JUNB, FKBP5, ABRACL, GIMAP1, NSA2, FCRL6, MT-ND1, RPL36A, RPL10, ALOX5AP, RNF213, CD8A, NCOA3, XCL2, PDCD4, CKLF, MAP7D1, PDE3B, TNFRSF25, ACAP2, TMSB10, CEP78, TMA7, GTF2I, DPP7, RAP1B, PRR13, ACADVL, LUC7L, BLOC1S1, ATP2B1, SH3BGRL, DDIT4, ITM2B, RPS12, LUC7L3, CD3D, MT-ND3, CTSC, HSPE1, RPS5, ACTG1, NCOR1, C21orf91, SECISBP2, FBXW11, ATP5F1E, GZMM, STK17A, PLEKHA1, SASH3, KIF5B, ATP5MC2, SMARCE1, PSAP, ISG20, HNRNPDL, RPS27A, PHF1, RPS2, KIR2DL3, PAK2, RPL18A, BCL9L, RPS3, RTCB, SPAG9, TCIRG1, AUP1, MT-ND2, RTKN2, MIEN1, HLA-DQA1, CXCR4, EIF4A1, FTL, CD2, ANKRD12, ADGRE5, GNB2, RPL4, FTH1, MYO1F, ZEB2, JUND, ABI3, ZNF683, ZNF276
Column: 41421_2021_280_MOESM5_ESM.xlsx-Table_S4-Unnamed_1

Paper: PMC8289849
